Paper: PMC11976564
Gene lists read by software from the paper's tables and supplementary files (Rummagene). Names were converted to human gene symbols, whatever the organism studied; row order is not kept.

Column: mmc2.xlsx-Table_S2-Table_S2_Target_gene_names_and_drug_actions_of_intestinal_anti-inflammatory_drugs
Genes (10): CHUK, IFNG, IKBKB, NFKB1, NFKB2, NOS2, PPARG, S100P, SLC7A11, XDH

Column: mmc2.xlsx-Table_S3-Table_S3_MR_results_between_drug_target_gene_expression_in_brain_and_ADHD_risk; mmc2.xlsx-Table_S4-Table_S4_MR_results_between_drug_target_gene_expression_in_brain_and_ASD_risk; mmc2.xlsx-Table_S6-Table_S6_MR_results_between_drug_target_gene_expression_in_brain_and_MDD_risk; mmc2.xlsx-Table_S7-Table_S7_MR_results_between_drug_target_gene_expression_in_brain_and_OCD_risk
Genes (8): ACAT1, ALOX5, IKBKB, PLA2G1B, PPARG, PTGS1, PTGS2, TPMT

Column: mmc2.xlsx-Table_S5-Table_S5_MR_results_between_drug_target_gene_expression_in_brain_and_BD_risk; mmc2.xlsx-Table_S8-Table_S8_MR_results_between_drug_target_gene_expression_in_brain_and_SZ_risk
Genes (7): ACAT1, ALOX5, IKBKB, PPARG, PTGS1, PTGS2, TPMT
